Source: Rummagene, which extracts columns of genes from supplementary tables. Genes are given as human symbols even where the study used another organism, and not in the table's order.

Genes (31): A2M, ABCG5, ABCG8, ACTB, ACTN1, ACVRL1, ADAMTS13, ANKRD26, ANO6, AP3B1, AP3D1, ARPC1B, BLOC1S3, BLOC1S6, BRAF, C3, CALR, CBL, CD36, CD46, CDC42, CFB, CFH, CFHR1, CFHR3, CFI, CHST14, COL1A1, COL3A1, COL5A1, COL5A2
Column: mmc1.docx-1-HEMOS-panel_D2_18

Genes (31): CTLA4, CYCS, DGKE, DIAPH1, DNASE1, DTNBP1, ENG, EPHB2, ETV6, F10, F11, F12, F13A1, F13B, F2, F2RL3, F5, F7, F8, F9, FBN1, FCGR2A, FCGR2B, FCGR2C, FERMT3, FGA, FGB, FGG, FLI1, FLNA, GATA1
Column: mmc1.docx-1-HEMOS-panel_D2_18_1

Genes (30): GATA2, GBA1, GDF2, GFI1B, GGCX, GNE, GP1BA, GP1BB, GP6, GP9, HABP2, HOXA11, HPS1, HPS3, HPS4, HPS5, HPS6, HRG, IKZF5, ITGA2, ITGA2B, ITGB3, JAK2, KDSR, KLKB1, KNG1, KRAS, LYST, LZTR1, MASTL
Column: mmc1.docx-1-HEMOS-panel_D2_18_2

Genes (30): MECOM, MLPH, MPIG6B, MPL, MTHFR, MYH9, MYO5A, NBEA, NBEAL2, NRAS, ORAI1, P2RY12, PIGA, PLA2G4A, PLA2G7, PLAT, PLAU, PLG, PRKACG, PROC, PROS1, PROZ, PTPN11, PTPN22, PTPRJ, RAB27A, RAF1, RASGRP2, RBM8A, RIT1
Column: mmc1.docx-1-HEMOS-panel_D2_18_3

Genes (26): RUNX1, SERPINC1, SERPIND1, SH2B3, SLFN14, SOS1, SOS2, SRC, STIM1, STXBP2, TALDO1, TBX1, TBXA2R, TBXAS1, THBD, THPO, TNXB, TPM4, TREX1, TUBB1, VIPAS39, VKORC1, VPS33B, VWF, WAS, WIPF1
Column: mmc1.docx-1-HEMOS-panel_D2_18_4

Genes (22): ACTN1, F10, F11, F13A1, F2, F5, F7, F8, FGA, FGG, FYB1, GP1BA, GP1BB, ITGA2B, MCFD2, NBEAL2, PROS1, SERPINF2, STXBP2, TBXA2R, THPO, VWF
Column: mmc1.docx-2-Affected_gene

Genes (28): ACTN1, F10, F11, F13A1, F2, F5, F7, F8, FGA, FGB, FGG, FYB1, GP1BA, GP1BB, ITGA2B, LMAN1, MCFD2, NBEAL2, PROS1, RUNX1, SERPINF2, STXBP2, TBXA2R, THPO, TNXB, TUBB1, VWF, WAS
Column: mmc2.xlsx-Blad1-Unnamed_2

Paper: PMC11284956
